Source: Rummagene, which extracts columns of genes from supplementary tables. Genes are given as human symbols even where the study used another organism, and not in the table's order.

Genes (30): KRAS, BCOR, ERBB2, MET, IDH2, CDKN1A, GNAS, ALDH2, PIK3CA, BRAF, MDM4, ARID1A, EP300, PBRM1, ERBB4, NF1, NF2, GNA11, PIK3R1, KDM6A, APC, SMAD4, CDH1, MDM2, CREBBP, ARID2, TP53, EGFR, STK11, CASP8
Column: 41419_2022_4838_MOESM4_ESM.xlsx-Supplementary_Table_2-Supplementary_Table_2
Caption: We performed WES on tumor and paired normal DNA from **1**  Supplementary Tables 1-8

Genes (35): MSH2, ATM, RAD52, MDC1, MLH1, PALB2, CHEK2, BRCA2, POLD1, NBN, PMS1, RAD51, ERCC4, BLM, POLE, RAD54L, ERCC3, ATR, ERCC1, MSH3, RECQL4, TP53, PARP1, XRCC1, MUTYH, FANCC, ERCC2, FANCA, RAD50, ERCC5, PMS2, MSH6, BRIP1, PTEN, BRCA1
Column: 41419_2022_4838_MOESM4_ESM.xlsx-Supplementary_Table_3-Supplementary_Table_3_Median_number_of_mutations_according_to_DNA_damage_and_repair_related_genes_mutation_status
Caption: We performed WES on tumor and paired normal DNA from **1**  Supplementary Tables 1-8

Genes (173): OR5T1, METTL15, PDE2A, PCDHA5, ABCC12, ALK, SLITRK6, OR52N2, OR51G1, ADGRB3, RHBG, TENM4, HTT, JCAD, PDE8A, EPG5, KRTAP4-3, LMAN1L, BUB1B, MINAR1, FSCN3, TMPRSS11F, CNTNAP4, MYO5A, FAM161B, KRI1, BCAS3, ADGB, DDX54, FANCA, SPAG4, FREM1, OR4C15, MRPL28, PEAR1, CACNA1E, CPNE8, SYT8, SLC6A19, PDZD2, TP53, BTBD7, GIGYF2, CDH3, OR1B1, MANBA, GGA2, SBSN, PPP1R16A, TOGARAM2, TTN, OR52E2, RECQL4, TBC1D22A, ITGAX, ERBIN, TLN2, MADCAM1, PCDHB13, DDX43, ZNF80, DCC, OR51I2, OR5M10, A2ML1, OR52I1, PNPT1, OR6B2, RPRD2, NPSR1, CPNE3, COL9A1, PPIG, ZNF37A, DISP1, PRUNE2, ARPP21, TCF7, TTF2, SH2D4A, SIX4, GLG1, ASAP3, GRIN2A, TRIOBP, MCPH1, AMY2A, SLC28A3, PREX2, HRNR, TASOR2, ARHGAP45, TBC1D32, FCRL4, DCSTAMP, EEA1, NLRP4, MTSS2, HERC6, FBXW4, UIMC1, MAP6, TSPYL6, DMBT1, IVL, SGSH, FSTL5, OR5L1, PSG5, IGHMBP2, TRIM66, OR10H1, CABIN1, APPL2, PCLO, RGS9, CEP55, PCDHB6, TBC1D9B, URB1, TNFRSF10A, INHBA, CNPY4, LRRC37B, EID3, MTRR, SPAG16, WNK2, TAOK2, MROH9, ADAM19, OR10T2, TAF1L, SVEP1, ZNF30, CEP128, CFAP61, RETNLB, HOMEZ, UTP6, ANK1, GIMAP7, UGT2B28, C1R, CNGB1, NANOS3, AP5Z1, NWD1, NRG3, SLX4, ZNF28, PKD1, MYO1C, SLC9C1, CEMIP2, SH2B2, BDP1, ZNF614, ODF1, CAMK2B, PUM1, PZP, BPIFC, ZNF836, PCDHB14, PXDNL, ATP4B, SHMT2, VCX3A, ZNF611, BAZ2A, LTBP4, CC2D1A
Column: 41419_2022_4838_MOESM4_ESM.xlsx-Supplementary_Table_4-Supplementary_Table_4
Caption: We performed WES on tumor and paired normal DNA from **1**  Supplementary Tables 1-8

Genes (76): HLA-DQA1, CCL8, HLA-A, HLA-DOA, CXCL11, IL36A, IL21, CCL28, IL34, IL37, IL19, IL13, IL12B, CCR10, CCR2, HLA-C, CCL2, CXCL17, VEGFA, CD274, CXCR1, CCR7, CCL19, CXCL8, IL10, IL12A, HLA-DQB1, HLA-E, HLA-DQB2, IL1B, IL33, CCR5, CCR6, CCL23, CXCR4, HLA-G, CCR9, HLA-DQA2, CCL11, CXCR3, CCL22, CCR3, CCL21, CCL24, CCL25, CXCL14, IL22, CCL17, HLA-DRB5, CCL1, IL24, CXCL10, HLA-DMB, IL17F, HLA-DPA1, CCL14, TGFB1, CXCL13, HLA-DPB1, CCL5, CXCR5, HLA-F, CCL7, CCL15, CCRL2, IL5, IL36G, IL2, HLA-DMA, HLA-DRA, IL17B, CXCR6, CXCL12, CCR4, CXCR2, IL16
Column: 41419_2022_4838_MOESM4_ESM.xlsx-Supplementary_Table_8-Supplementary_Table_8
Caption: We performed WES on tumor and paired normal DNA from **1**  Supplementary Tables 1-8

Paper: PMC9023472
